Gene lists read by software from the paper's tables and supplementary files (Rummagene). Names were converted to human gene symbols, whatever the organism studied; row order is not kept.

Genes (14): C7, BBS9, NUCLEOLIN, C9, C5, POLR3H, SUPT20H, PLAC8, C3, C6, C2, C4A, C12orf57, TBL1XR1
Column: OBR-16-903-s001.docx-3-No
Caption: Table S1. Extracted data of intervention and observational studies on SSB behaviour in young children. Table S2. Description of intervention studies on sugar‐sweetened beverage consumption behaviours in young children, in chronological order. Table S3. Description of prospective cohort studies on determinants of sugar‐sweetened beverage consumption in young children, in chronological order. Table S4. Description of cross‐sectional studies on correlates of sugar‐sweetened beverages consumption in young children, in chronological order  Click here for additional data file

Paper: PMC4737242
